Source: Rummagene, which extracts columns of genes from supplementary tables. Genes are given as human symbols even where the study used another organism, and not in the table's order.

Genes (198): FAXDC2, APOBEC3B, TTK, TSPAN8, PKP1, SPRR3, SPC25, ECRG4, NOSTRIN, COL11A1, ADAM12, ADH1B, GTSE1, ZBTB16, RBMS3, MMP12, FOLR1, CENPE, C16orf89, PBK, ZWINT, KIF2C, SPRR1A, PRDM16, NEK2, TMEM100, NDC80, KIF14, LIFR, MCM10, HJURP, CDCA5, TPX2, FHL1, SPP1, RAD51, MMP3, WFDC1, SYNPO2, NCAPG, FOXA2, OIP5, TK1, PPP2R2C, SHANK2, OGN, PPP1R9A, FMO5, MKI67, MELTF, ARHGAP6, DSC3, ATAD2, MFAP4, BIRC5, KIF18B, MELK, CCNE2, LYPD3, PGM5, GREM1, MMP11, GINS2, KRT16, SLC7A11, S100A7, DEPDC1, GJB6, RRAD, KIF4A, CHEK1, CDK1, TNNC1, ERO1A, KIF11, CCNB2, ABI3BP, POLQ, CDKN3, S100A2, TYMS, ADAMTSL3, CDT1, COCH, KRT6B, FILIP1, C1QTNF7, SPRR1B, SORBS1, PDE5A, CHRDL1, C7, AGR3, MMP1, WDR72, SSTR1, IGF2BP3, PCDH9, FLRT3, FANCI, RAD51AP1, SYNE1, CCBE1, LRRC15, CYP4B1, CDCA2, MMP9, DNALI1, FMO2, CCN5, SCGB3A1, NR3C2, MAD2L1, FAM107A, CDO1, UCHL1, BUB1, ANOS1, ASPM, ATOH8, PRC1, ULBP2, CXCL13, FXYD1, HMMR, DTL, SLC16A1, PIGR, TOP2A, FOXM1, KNL1, RNASE4, BMAL2, CCNA2, CDC45, CDKN2A, NUF2, GPM6A, WIF1, JAM2, CTHRC1, SNTN, CPED1, C12orf56, TMPRSS11E, EDNRB, TRIP13, IL33, CAPN8, HLF, KIF20A, KIF15, ABCC5, ERBB4, CDC6, ASPA, RRM2, MCM2, GPIHBP1, LMO3, DLGAP5, SCGB1A1, ITIH5, ABCA8, ANLN, TCF21, SCN7A, ADAMDEC1, FSCN1, IGSF10, DSG3, AURKA, PTHLH, AURKB, CENPF, GINS1, CEP55, AKR1B10, GDF10, CDCA3, TCEAL2, CENPU, PEBP4, LIMCH1, KIF23, AKAP12, ITGA8, ADAM23, CENPN, ATP1A2, CAVIN2, CIMIP1, COL10A1, CDCA7, MACROD2, SCARA5, LY6K, PCLAF
Column: peerj-08-9086-s004.xls-DEGs-Gene

Genes (788): ERBB4, SCGB3A2, SELE, NTS, CCNB2, AHCYL2, IGFBP2, NTN4, CCDC85A, NPR1, FABP4, CGN, GPR87, VGLL3, CHI3L2, AURKB, TK1, SOX7, NDNF, ADRB1, FBXO45, ACSL5, PPP1R14A, DMD, GPC1, TMPRSS11D, LRRN3, HOPX, SNX25, SCN7A, KCNK3, PTGR1, CXCL13, MYADM, BMP7, CLCA2, LRATD1, PGC, SACK1C, PPP2R2C, NR3C2, F12, GPRC5A, CDC6, GPIHBP1, CELF2, PARD6B, MMP12, SFN, SUSD2, PAICS, IGSF9, MELTF, PFN2, CENPN, DISP1, GIMAP8, ABCA8, DSG3, STXBP6, VEPH1, FCN1, SMAD9, HECW2, COBL, KRT6B, CEBPD, MMP11, RNASE1, VSIG2, FOS, ADARB1, FGFR4, NMU, NEK2, ID4, RMI2, TMEM139, ATAD2, NEGR1, CENPF, SERTM1, CALML3, ENTREP1, ROBO2, HIGD1B, MCM10, KDR, BUB1, SHCBP1, OGN, TIE1, SYNE1, COL14A1, ROBO4, FBP1, NDC80, FOXE1, MKI67, TNS1, SESN3, TMEM178A, COL1A2, PDE4D, CPM, ARHGAP6, ALOX5AP, NR4A2, S100A2, GNG11, GJB3, BNC1, DPYSL2, KANK3, PSAT1, MCM4, CA12, SLIT3, CTSV, LRRC32, FAM13C, RGS13, MTURN, ANP32E, RGCC, TENM4, TAL1, ZWINT, GREM1, FBN2, ANOS1, UNC13B, AREG, SFTPB, EZH2, CXCL5, SLC39A8, ICAM4, IL33, CDT1, VIPR1, MAGI3, CPED1, KCTD1, NINJ2, FLRT3, KLF2, HELLS, ADGRE5, DCUN1D1, NCAPG, SHE, IL20RB, SPP1, TNNC1, DPP4, CFD, IL6, SLC6A4, MYRF, FBXO32, C12orf56, AGTR2, ABCC5, AFF3, MMP10, SORBS1, ARHGAP18, MARCO, DTL, ADAMTSL4, GMNN, SMAD6, CAV2, FSCN1, SPTBN1, C16orf54, AZGP1, GTSE1, ABTB3, CLIC3, RFX2, CEACAM6, ADH1B, ADGRD1, WFDC1, SRD5A1, GRAMD2A, ADAMTS8, KRT5, GPX2, LY6D, MMP3, OIP5, POLQ, CTTN, RSRC1, CRTAC1, SIX1, IFT57, CFAP251, WDR72, DPEP2, KRT13, CD52, AQP1, FST, PAX9, PRTG, RASGRF1, MACROD2, GATA6, BMAL2, MYZAP, CRIP1, ACKR4, SERPINB4, PLD1, BRIP1, FANCI, IGFBP3, SCN4B, PTX3, KIF4A, CYB5A, KNL1, FERMT1, HYAL1, HMGB3, MAD2L1, CLIC5, S100A7, NDE1, NTRK2, SULF1, TTK, ADH7, FOXA2, DNALI1, NEDD4L, CD36, DSP, JCAD, TMEM163, KIF15, ADAMTSL3, SPRR3, COLEC12, ADRB2, TMEM158, SPIDR, PNMA2, SEMA3G, PLAAT1, CHRDL1, FCN3, UHRF1, CLDN1, CFTR, UGT8, ANKRD29, HMGA2, NAPSA, CCNE1, PID1, DAPL1, ALDH3A1, CPB2, PPAT, LYPD3, GJB6, HPGD, FBLN5, SFTPC, CXCL3, LPL, TLR3, DLC1, CYYR1, GCLC, CAB39L, PHACTR1, KRT16, MLLT11, PAPSS2, SSTR1, CDCA5, PCLAF, CX3CR1, SPC25, SPAG5, QKI, KL, PON3, TSPAN8, ALKAL2, CACNA2D2, CCNE2, IRF6, IL33R, MMRN2, UCHL1, C1orf162, DLGAP5, SCARA5, ITIH5, HSPB8, SEPTIN8, MSLN, KRT14, SHANK2, FZD10, ZBTB16, TMPRSS4, IGF2BP3, AURKA, RHOJ, KRT15, SERPINB5, GPR15LG, CYP4F11, SCEL, SLC46A2, TMPRSS11E, APOBEC3B, SLC16A1, ACADL, TRIP13, THBS2, CLDN18, MCEMP1, PTGFRN, RRM2, GDA, CXCL2, C7, SACK1D, SACK1B, BUB1B, ADAM12, CLEC12A, PTPRZ1, KIF14, HLF, TREM1, VWF, COL6A6, ASPM, ZNF750, TPPP3, LRRC15, P2RY14, SYNPO2, SPRR1B, TMEM108, BIRC5, CYP2S1, AGR3, CCN4, TMPRSS2, AKAP12, NCAPH, RPL39L, MARK1, PDZD2, SPOCK2, FOXF1, ABCA3, RND1, S100A4, EMP2, LIMCH1, SNTN, BTNL9, MMP9, GJB2, MT1M, KRT19, CEP55, CST6, C5orf46, CNR1, GGH, SHC3, CA4, DUOX1, RBP4, LRP2, SUSD4, CAVIN2, SERPINA1, DRAM1, NUF2, PI3, CRACDL, TPPP, LDB2, RNF125, PARM1, OCLN, LPCAT1, STIL, FCRL5, CYP4B1, NQO1, PLEKHH2, CCDC68, COCH, CD93, CDKN3, LMO7, ATP8A1, SORBS2, ITGA8, NRGN, SLC44A5, PLA1A, C1orf116, FRY, KIF11, SPOCK1, ADAM23, ABI3BP, COL5A2, CDCA2, KIF2C, ARRB1, EPN3, COL11A1, RAB11FIP1, MAOB, TFAP2A, KCNJ15, JAM2, CDC20, TRIM29, VSNL1, MRC1, CAPN8, ITGA1, TP63, DIO2, BMP5, HOXA1, SEMA5A, KCNT2, KLHL13, TOP2A, EPAS1, PALMD, UPK1B, ESAM, SDR16C5, S1PR1, PARP8, NEBL, MTARC2, GRHL1, RERG, GRHL3, MS4A7, SLIT2, DACH1, SGO2, CAMK2N1, PLA2G1B, FGR, UBE2C, NCKAP5, FOXM1, MAGEA6, TEK, PPP1R9A, ANGPT1, PCOLCE2, FAT3, PDK4, AOX1, RAMP3, SLCO2A1, AKR1C1, CCNA2, SLC4A4, SCGB1A1, GJB5, MMP1, CALB1, GINS2, GRK5, EFEMP1, FRMD3, FAT2, KLC3, ENPP4, ECT2, APOH, KIF18B, COL1A1, CACNA1D, RBMS3, ACACB, FXYD1, HSPD1, ROR1, CYP2B6, CAPNS2, RRAD, ATOH8, BMP2, PBK, DST, SCGB3A1, COL3A1, CCNB1, ARGLU1, SPRR2B, PITX1, CDKN2A, SGMS2, NR4A3, RECK, PRC1, ACOXL, OLR1, PTTG1, TMEM100, PTPRM, ADIRF, GINS1, FAM162B, ECSCR, SOX2, KRT6A, GUCY1A2, C16orf89, FHL1, SPRR1A, WIF1, SLC34A2, PGM5, EMCN, PDE5A, ICAM1, HJURP, SLC6A14, FOSB, CADM1, ATP11A, UBE2T, RPS6KA2, STEAP1, SCAI, RTKN2, RAMP2, SLC22A3, GLDN, ORC6, CABYR, HSD17B6, RHCG, GRIA1, CDC45, SHROOM3, PAQR5, FAM20A, PTPRB, EIF4EBP1, CD24, ZNF385B, GPI, COL7A1, PERP, MELK, SASH1, SUGT1, TMEM40, SELENOI, FMO2, KIF26B, COL17A1, ACKR1, SFTPD, CD55, IRAK3, LAMP3, SLC7A11, NEFL, CCDC34, CCN5, FILIP1, PCDH19, MCM2, ERG, ERO1A, ULBP2, TWIST1, PSMA5, PPBP, CDO1, KIF23, HHIP, CDK1, PTPN21, KIF20A, GSTA1, ACVRL1, ARTN, COL12A1, CSTA, PEBP4, CENPW, ADGRL2, LMO3, CIMIP1, TSPAN12, TMC5, ARHGAP44, TPRG1, HOXC6, CXCL14, GPX3, SOCS2, IGSF10, SERPINB13, MYCT1, ECRG4, CDCA3, SLC6A8, COL10A1, HBB, ANLN, VAPA, ARHGAP29, UBE2S, TRIM59, PKP1, INMT, ADGRG6, CALCRL, AHNAK2, SLC1A1, GGTLC1, CDKL2, GDF10, EPB41L5, TMEM117, POSTN, C14orf132, RAD51AP1, RNASE4, PRR11, HS6ST2, DNASE1L3, ZNF366, LYVE1, KLB, CCDC141, SLPI, ADGRF5, CITED2, DSC3, CCBE1, RFC4, ARFGEF3, RAD51, PIP5K1B, TMEM125, CDCA7, RACGAP1, FCER1A, DMBT1, ATP1A2, CCL2, PRDM16, ASPA, CDH5, FHL5, GIMAP6, FAM107A, FAXDC2, MLPH, PTHLH, ABCA13, VSIG4, SLC4A11, CENPU, AQP4, LRRK2, MAMDC2, COL4A4, PLAC9, MMP28, ANK2, TYMS, TIMP3, FAR2, SERPINB3, DOCK4, RHOV, E2F7, MNDA, AGER, CPA3, EMP1, RAI2, STEAP4, LIFR, SFTA2, LY6K, ANXA3, ALDH3B1, PCDH9, MUC1, AKR1B10, PIGR, CSRNP1, PIGX, CFLAR, MSR1, AOC3, EDNRB, C4BPA, DEPDC1, CHEK1, NKX2-1, ATP11B, FMO5, TPX2, CTHRC1, HPGDS, CAV1, FOXD1, LRRC36, MUC15, KIT, KRTDAP, EGLN3, FGFBP1, C1QTNF7, TCEAL2, CERS6, MTFR2, ALOX5, HILPDA, LRRN4, ECE2, DSG2, ADAMDEC1, KLF9, COL4A3, NUSAP1, AGTR1, FOLR1, CENPE, KRT7, PECAM1, FNDC1, CNTNAP2, NOSTRIN, FAM184A, PCDH7, RAP1A, FGG, SOX17, ZIC2, TGFBR2, MFAP4, HMMR, TCF21, ITM2A, TGFBR3, GBP6, STX11, TENM2, WASF3, SLC2A1, S100A10, ACSS3, AK1, PLOD2, RBMS2, SELENBP1, GPM6A, TBL1XR1, SLC26A9, GKN2, CDH3, BCL11A
Column: peerj-08-9086-s004.xls-GSE19188-Gene_symbol

Genes (916): ANKFN1, KIF2C, MYH11, ERVMER34-1, FOXJ1, POLQ, FLACC1, DYDC2, ULBP2, RUMY4, CFAP70, MAGEA4, HMMR, DNAAF4, AKR1B1, SSUH2, SLC5A1, ADAMDEC1, SRXN1, COLEC11, KIF15, TUBB4A, SYNPO2, POU4F1, PGM5, TOP2A, KIF18B, GDF10, COL21A1, STK33, ANXA10, APOD, CCDC181, FAM3D, COL11A1, ISL1, RAD54L, IGFL2, DRC2, NDRG1, ZIC5, FOXA2, TTC29, KLF15, TK1, ANGPTL7, HOXC13, SH3BGRL2, IL1RAP, MARCO, TACC3, ABCA6, CA9, SLC23A1, FABP5, BEX1, TSPAN19, ACVR1C, MMP12, CNTN3, CEP126, MMP1, HOXC9, LILRB1, HROB, NLRP7, SOST, DNAH2, KLK7, MT3, MYBL2, CACNB4, DNAI7, GRIK2, PLAUR, CYP2F1, C16orf89, NRXN3, KRT6A, CTHRC1, CDCA2, TLR8, MAGEA2B, CLEC4D, VWA3B, NME5, DEPDC1B, NDC80, SLC2A5, ANO5, RAB9B, PTGIS, ADGRE1, CCL14, LRRC31, CHST9, ARMC3, DEFB4A, ITIH5, LY6K, CAVIN2, PPP2R2C, KNL1, C7, SPEF2, ERO1A, CABCOCO1, SLC7A11, CAPSL, CD70, SPRR2G, TMEM100, DMD, E2F1, SOBP, CCL20, NEFL, GPIHBP1, CDCA3, ZBTB16, PBK, GRIK3, LRRC46, CFAP144, DSC3, CCNA2, ORM1, DACT3, TMPRSS11B, IL1RN, SLC5A12, BUB1B, AUNIP, SLC7A5, FOLR1, ADGRB3, SAXO2, CYP2B6, WIF1, KIF20A, SPATA6, LRRIQ1, SPMIP5, CENPN, CCBE1, KHDRBS2, COXFA4L3, PRB2, CLDN22, ELAPOR1, SLC11A1, NME9, CCDC39, ISM1, CALB1, HK3, DYDC1, AKR1C1, FLRT3, UGT2B7, TCP11, GTSE1, CASQ2, NEXMIF, DSC2, RCAN2, CDH24, BMAL2, HCK, PCDHA11, CSAG1, CLEC7A, CCDC150, EDN2, FHL1, CHRDL1, DNALI1, CDCA8, PI16, ALPK2, PLEKHS1, TSPAN8, CKMT2, KIF11, SEMA3E, ROPN1, CFAP206, NECAB1, HCAR1, DLG2, SLC30A3, PMP2, SPOCD1, CXCL12, SERPINE1, CFAP263, GINS1, SLC16A1, FAM3B, ATP1A2, ITLN1, THSD4, IL2RA, BRINP3, DMBT1, RGN, PCSK2, H3C7, JAKMIP3, KIF23, S100A12, TREML2, NRAP, EFHC1, OSCP1, CFAP95, MMP3, BBOF1, CCN5, DRC1, ADGB, GREM2, C12orf56, FMO2, PRB1, AKAP14, KLK8, DEFB103B, NSUN7, PTPRT, DNAH11, DLX1, RBM24, DNAAF8, ERICH3, SPATS1, CIMIP6, DMRT3, RBMS3, IL6, PTHLH, LRP8, ITGA8, PIH1D2, CDCA7, FOXA1, ERLN, TNNT1, SAPCD2, FILIP1, C8orf34, ECRG4, PRB3, ARHGAP20, FAT4, HSPB7, CCDC158, HEPACAM2, AADACL2, CDKN2A, SPRR3, NTRK3, C11orf97, DYNLT5, LCA5L, SPP1, TMCO5A, PKP1, ADAMTSL3, WFDC1, CYP2A7, PPIF, TONSL, CHEK1, SDR9C7, AR, DDC, IL36G, SPC25, HIF3A, TGM5, TM4SF19, DNAI4, C6orf58, ARG1, ANGPTL5, PRDM16, GPR158, LONRF2, SLC16A12, SEC14L3, AK9, RERGL, CDCA5, IL7R, TNFRSF19, BTC, CFAP107, ALDH7A1, MSC, SERPINB10, CDC6, RIC3, CENPL, LGI1, CEP55, MND1, ASXL3, HRG, GPR84, CIMAP3, PNPLA3, SPAG16, CXCL13, MACROD2, CLDN3, ANGPTL4, TMT1A, MDGA1, KIF18A, ENKUR, CSH1, CYP2A13, RSPH14, MREG, CENPA, TNIP3, COL4A6, JAM2, SLITRK5, LIMCH1, ZG16B, NCAPG, FPR2, E2F2, ADAM23, HOXD11, KCTD16, AGBL2, SEC14L5, EFHB, CCDC30, CENPP, LYPD3, COL10A1, ZNF540, ANKRD66, ASPM, TTC6, ADGRF4, CRYM, TMEM231, PITX2, VIT, COCH, PLAC1, GJB1, CDH19, PRSS23, SOX11, NETO2, RBM20, AGR3, RPRML, IL1A, PRDM13, ZFR2, RRM2, BUB1, TFRC, SCGN, S100A2, STMND1, RSPH1, TTLL7, GNGT1, TYMS, TRPA1, AIM2, CFAP157, SNCA, MS4A8, SMC4, DNAH10, DIAPH3, LRRC74B, TREM1, MYCBPAP, SLC22A16, ZMYND10, ALDH1L1, PLPPR3, CCR1, TRIM63, ACTG2, PLAU, GAL, HMGCS1, LRRC34, PACRG, SPARCL1, OGN, LDB3, PLP1, C6orf118, DYNLRB2, PLPP4, DNAH9, DCDC1, TRMT9B, SP5, NRG2, NOSTRIN, HJURP, GPR19, SLC51B, KRT79, CKAP2L, RIIAD1, CNTD1, PRR29, MAP3K19, CENPI, UGT1A8, APOBEC3A, CACNB2, SCGB1A1, OSM, TOGARAM2, CDKN2B, GJC3, PRC1, CDHR3, FYB2, KRTDAP, SRD5A2, TNFRSF9, SGCA, CCDC17, PIF1, KCNMB2, NPL, TPX2, CHRNA5, SNX10, CD163, DES, DNAAF6, DEPDC1, MYOC, PDZRN3, MYLK, LILRA5, S100A8, HOXA10, MUC5AC, DTHD1, KIF14, PLK1, CXCL5, GRP, TMPRSS11F, FAM221A, TMEM213, SHISA6, CXXC4, IL1B, IGSF10, LEPR, LRTOMT, CHL1, PKMYT1, LILRA3, MIA, PHYHIP, SCN2B, SPRR2D, CAPS, PEBP4, SHOX2, APBA2, CCDC89, TFF1, ASPNAT, ARHGEF39, PDE1A, RELT, CPA6, GSTA5, LCE3D, PRUNE2, CLSPN, HSD17B13, MCM2, IGF2BP3, COL14A1, SCGB3A1, RGS20, PCDH9, DNAH6, SERPINI2, AMY1C, PCSK9, POU6F2, MMP9, LIPG, TEX26, CLXN, NEK2, TMEM232, NAMPT, CCL7, PER3, PIP, ROPN1B, ANOS1, PPP1R3C, NBEA, EYA1, GSTA1, MSMB, S100A9, TMPRSS11E, SORCS1, ESCO2, ERCC6L, ZBED2, TEDC2, DGAT2, MMP11, MAPK4, C1QTNF7, NUSAP1, ZMAT1, ADH1B, SCARA5, ANGPTL1, STOX1, FREM1, APOC1, NEIL3, PIGR, MKI67, KRT16, CYP4B1, KRT6B, ELF5, TDO2, CYP2A6, GSTA2, CDH12, GSTA3, EFHC2, ATAD2, MALL, DNAH7, CHI3L1, HYCC1, CFAP210, PCSK1, DNAI3, ABCC5, FGF14, STRIP2, TUBB3, FAM107A, MCEMP1, CFTR, TOX3, CCDC178, HLF, MFAP4, SOD3, EXO1, TNNC1, MASTL, CCNF, IGFBP3, MEIG1, TROAP, CCNB2, SERPINB11, NR2F2, SRARP, NKX2-1, TMEM163, KIF19, FHAD1, SPATA4, SACK1A, KIFC1, TTK, SYBU, ME3, FBXO45, NXPH3, SHCBP1, IL33, SYT13, UHRF1, CORIN, PPP1R36, S100A7, WDR49, CFAP299, DMRTC1, IYD, DLGAP5, NHLRC4, CDO1, PRR15, KIF4A, TMEM132C, AQP9, BMPR1B, FSCN1, GINS2, AMPD1, NR3C2, CENPF, PGR, TRIB3, LGR6, MAGEA12, CD274, HOXA13, MYOZ2, HTRA4, ATOH8, CFAP47, KYNU, OXTR, ZNF880, CPED1, PPP1R1A, DDIAS, NKX3-1, LILRA2, SLPI, LRRC15, HOXA9, CFAP61, ANKRD22, KCNJ1, FANCI, ODAD2, CYP27B1, SPAG8, DUSP26, PLAAT2, FAM111B, MORN5, CIMIP1, RAD51AP1, SBSPON, PPARGC1A, CALCA, PSCA, PPIL6, ECT2L, FBXO15, TMEM238L, RGS22, TEX19, RAD51, CAPN8, AKR1B10, DMGDH, EGR4, KRTAP4-1, MAPK12, VSTM2L, UBXN10, CFAP96, ODAD4, AQP6, HOATZ, SKA3, FAM47E, TNXB, MAD2L1, FLVCR2, PZP, XKR4, GAS2, SLITRK6, DNER, CFAP300, LMO3, XRCC2, ESRRG, TRIP13, DTL, WFDC6, ADM, UCHL1, C11orf16, ELN, MEOX2, KCNK10, LDLRAD1, CYP2J2, PLCB4, ANLN, SMPX, HKDC1, CCDC170, SMCO2, KCNB1, APOBEC3B, SLC60A1, F3, C1QTNF2, AURKA, RNASE4, SLCO4C1, KRT34, ADGRG2, IVL, KLHL32, FGF7, SHANK2, ABCA8, CDKN3, KBTBD12, STATH, SH2D5, ADCY2, MYOT, CLIC6, B4GALNT1, TNFAIP6, ATAD5, AKAP12, SKA1, KRT6C, CNTN2, SCN3A, ASB5, FOXL2, GPM6A, ZBBX, CAPS2, IQUB, CAPN9, PTGFR, CIP2A, CT45A5, ARHGAP6, BCL2A1, EYA4, SSTR1, SLC12A8, CFAP65, XCL2, MELK, RNASE2, S100A7A, IL36RN, DSG3, AGR2, ERBB4, SPC24, TCN1, ROPN1L, SOD2, CSF2, CRISP2, SPMIP6, CLEC4E, ZWINT, GJB6, SLITRK3, PPP1R9A, ZNF114, TEKT2, PDE5A, SNTN, SCRG1, MDH1B, BPIFB1, DRC3, SPAG6, GREM1, ROR1, SPRR1A, FAM81B, WNT2, TCEAL2, ABCA12, PCDH20, UGT2A1, ADRA1B, CATSPERD, ACTN2, PDZRN4, SORBS1, TICRR, CDK1, FMO5, PCLAF, HOXC8, JPH2, CDC45, MCM10, SLC35F1, SCD, CAPN6, EDNRB, CENPU, KRT75, CFAP276, TCF21, RP1, RSPH4A, FAXDC2, TSGA10, MELTF, EPHA3, ADH1A, CLCN5, CENPM, CCNE2, CFAP91, WDR72, CKS2, SCGB2A1, ZNF608, FANCA, KCNA5, MYRIP, SNX31, CFAP43, IL24, ADAM12, FCGR3B, GNA14, NUF2, PROK2, ZMYND12, BRIP1, DHRS2, PRAME, AURKB, TFF3, LRRC4C, LHX2, ORC1, EFCAB10, ERICH2, PLA2G7, OIP5, FMN2, SCN7A, PRB4, FOXM1, CCL18, FXYD1, STOML3, DAW1, TSBP1, CDC25C, TEKT1, CFAP45, SLC39A2, ESPL1, PLN, SGO1, SLC22A4, CLUL1, NEFM, GINS4, ODAM, ARHGAP11A, KRT24, CNN1, RRAD, ZFP64, C7orf57, POPDC3, ERC2, DLL3, ENPP3, CARD14, GALNT16, KRT222, ADH1C, GPNMB, C22orf23, HOXD10, ASPA, CRCT1, KIAA1549L, ORC6, POLE2, KRT4, SYNE1, CRYBG2, SPRR1B, CFAP161, C22orf15, STC2, EN1, EEF1A2, KCNJ16, BIRC5, ABI3BP, KCNA4, CDT1, LIFR, A2M, CENPE, SKP2, AQP5, LMOD1, BCAT1
Column: peerj-08-9086-s004.xls-GSE33479-Gene_symbol

Genes (986): HOXC10, LY6D, CDCA8, CELF2, EZH2, SCN4B, ESAM, ADAM12, SORBS2, ADRA1A, PTHLH, EFEMP1, COL11A1, PALMD, GSPT1, SLIT2, LDB2, SRI, HOXA1, MYLIP, BDNF, CDCA5, FAM107A, PLAAT1, GIMAP8, HSPA12B, EXO1, TNS4, ARHGEF10, FNDC1, MME, LAD1, ALOX5, POU2AF1, DPYSL2, OSCAR, COL17A1, MACC1, ANKRD29, SEMA5A, PRDM16, GPX3, LMO2, SRD5A1, REPS2, HELLS, SERPINB3, SNX1, BMAL2, CYP2S1, ARFGEF3, PTPRD, RASIP1, WASF3, KIF14, DNAH12, MSI2, NMU, CRIP1, DERL3, ASPM, RHOV, KANSL1L, ADGRF4, RPS6KA2, CDKN3, ATOH8, PLA2G1B, MAGI1, RNF180, KRT15, BIRC5, LY6K, FEN1, ZIC1, PI15, TMEM100, KCNT2, TEK, FST, SFN, MYADM, SORBS1, CD79A, KRT4, ADAMTS8, FGF18, STIL, HS6ST2, GPR39, CCNB2, KANK2, SLC16A1, ABCA6, STXBP1, FMO5, AGTR2, MCM10, ABCG2, MMRN1, LIFR, TCF21, MKI67, CFLAR, NFIA, NEK2, CDKN2A, SLC46A2, MSLN, SEPTIN8, ABI3BP, KRT6B, UBE2S, SERPINB13, AOX1, MS4A15, BMP7, SGMS2, AZGP1, FGG, KLHL13, PDE8B, MYO5C, EPN3, F8, TMC5, TAL1, VGLL3, CENPK, HSPB8, COL7A1, KLRF1, DAPK2, TDO2, SLC7A5, CDKL2, ADGRD1, SULF1, ARHGEF15, GINS1, RHOJ, CCM2L, SPOCK2, TTK, NOSTRIN, H4C11, RXFP1, CENPW, ECT2, C7, PAPSS2, LPL, PLEKHB1, WFDC5, BMP2, CCNA2, LYPD6B, ZFPM2, GJB2, TOP2A, SERPINE2, FGD5, CPED1, RASGRF1, GPR146, RASL12, CKS1B, MMP3, COL4A4, FILIP1, MARK1, CACNA2D2, PLAU, TMEM139, LRRK2, CTHRC1, PFN2, CEP55, NR3C2, MTURN, CENPU, SERTM1, RUNX1T1, CLDN1, EDNRB, TBX3, SPAG6, CYP4V2, AKAP12, MT1M, NR4A1, PIP5K1B, TGFBR3, VTCN1, CIMIP1, CCNB1, DOCK4, KCNK3, WFDC1, CDCA7, CDKN1C, SIX2, SERPINB2, SCN1A, DSEL, HECW2, E2F7, NR2F1, SLC6A8, ATP13A4, SLC60A1, LMO7, MACROD2, RUFY2, ADARB1, MIX23, TENM2, CAMTA1, FHL1, ZWINT, TMPRSS11D, AQP4, RECK, PPBP, PIGX, GPM6B, KRT13, GTSE1, SHROOM3, ACTL6A, PIMREG, CALML3, VSIG2, COL6A6, KCTD1, SLC7A11, HIGD1B, LMO3, MMP13, FXYD1, CHIA, UPK1B, GRHL3, GRIA1, SACK1B, AUNIP, SLC44A4, DSP, DEPDC1, GLS, JMJD1C, RAD51, CENPM, DAPK1, GPRC5A, TIMP3, JAG1, SLC6A15, EPB41L5, ANP32E, CA12, FGFR4, SLC39A8, SPTBN1, PPP1R14A, ANK2, SVEP1, SLC25A27, CNFN, CDC6, RAB11FIP1, JCAD, COL3A1, LRRC15, PLA1A, JPT1, B4GALT1, ADRB2, DRAM1, SH3BP5, CFAP95, PLOD2, OIP5, REEP1, MUC15, RHCG, KRT31, RBMS3, C14orf132, CYYR1, FOXF1, GPIHBP1, RTKN2, CACNA1D, CCDC34, CRABP2, FXYD6, DPEP2, FLI1, ZBTB20, SESN3, PKNOX2, SLC14A1, MLLT11, C1orf116, KNL1, ABCA3, DUOX1, DSG3, PSAT1, CEACAM6, RIMKLB, MICU3, RASSF6, VSIG4, CDK5R1, RMI2, RNASE4, TM4SF18, SFTPC, GPR87, CRACDL, HLF, FAT3, RFC4, LYLDT1, PLAAT3, NDRG2, DLC1, KLK11, GNG11, ADGRG6, NFIB, PLEKHH2, NTN4, RSPH1, SPP1, RAMP3, CD109, MZB1, AIF1L, NUF2, PCOLCE2, ITGA1, IGFL2, HYAL1, MCM2, CD55, RAB38, CDO1, FANCI, RSPO2, PRC1, AURKB, FERMT1, CDC45, KIF18B, MCM4, C9orf152, APOH, ASPA, IL1RAP, TMEM117, S1PR1, STEAP1B, RAPH1, UBE2T, EMCN, DIRAS3, FRMD3, COBL, PGC, TNS2, UNC13B, STEAP1, PKP1, GLDN, CRTAC1, FRY, IL12RB2, SLCO2A1, EMP2, LMNB1, MAGEA4, CERS6, MMP12, TNS1, EMP1, GDF10, C4BPA, ESRP1, ARRB1, RPH3AL, BTNL9, MMP10, DDAH1, MYH11, TPPP3, CP, ADH7, ZBTB16, PCM1, QKI, NFASC, GIMAP6, CHEK1, C1QTNF7, CLCA2, LRRFIP1, CD36, CDC25A, DIO2, CDH19, ENTREP1, PCLAF, PADI3, CCDC85A, GIMAP1, GMNN, FAM13C, CFAP43, SH2D3C, SEMA6A, MEOX2, CENPN, ITGB8, AGR3, PKP2, CAPN3, IVL, TYMS, ADH1B, ERBB4, CFAP70, S100A2, STX11, RALGAPA2, POF1B, SHANK2, VIM, FAM162B, DSC3, PDIA4, CABLES1, CENPF, TMEM132A, KIF20A, ATP8A1, CAPN8, GSAP, SUSD2, KLB, CFAP251, SNX25, NTNG1, STEAP4, EPAS1, CLCA4, TSPAN7, AQP1, SOX7, KL, COL4A3, CCDC68, TMEM108, NEBL, RAMP2, CLEC12A, S100A7, FLRT3, TP63, SPC25, VWF, TENM4, CLDN18, ZNF331, MELTF, BNC1, DAPL1, ROBO4, TPPP, FOS, FSCN1, CENPH, SLC44A5, PID1, GPD1, MMP9, LSAMP, ULBP2, TMPRSS4, VWA3B, GPD1L, PIGR, ATP1A2, MCEMP1, PDE5A, MSRB3, PCDH19, GPR15LG, MTARC2, RGCC, OLR1, TPBG, DNAH14, SCN7A, TTN, GJB5, ANXA3, GPC1, DACH1, PTPRM, WSB1, IRF6, MAP2, SSTR1, CTTN, ACE, ANLN, KIF23, CYS1, IGFBP2, SLC2A5, GTSF1, COL1A1, KRT5, PARD6B, KIF4A, COCH, DAAM2, KDR, GBP6, CADM1, LRRN3, KRT7, ITIH5, NPM3, FERMT2, ABCA8, ARMCX4, IFT57, STARD13, MAGEA12, ADAMDEC1, AGTR1, ACSL5, GNA14, PGM2, FYB2, CBLC, ADAMTSL4, PAQR5, C12orf56, MMP1, CLEC14A, SHE, ANKRD22, ADRB1, FREM2, TMEM125, LYPD3, LRRC32, TREM1, MLPH, DNALI1, CYP4B1, DLX5, JAM2, TSPAN8, CRIP2, TMPRSS11E, SLC2A1, SKP2, CORO2B, SYNPO2, HJURP, MAGEA11, TNFRSF17, KLC3, ADAMTSL3, POLQ, CDCA2, NUP58, TNNC1, ZNF385B, RGMA, LTBP4, HOXA10, PECAM1, FMO2, AQP3, ACKR1, ECE2, HPGD, TPX2, FAT4, DEPDC1B, PPARG, PDK1, DCUN1D1, CFD, PEAR1, CXADR, MAMDC2, CXCL6, IL36G, HMMR, DSC2, MYCT1, PTGFRN, SERPINB5, SFTA2, ANOS1, AURKA, MS4A7, FZD10, CA9, UBE2C, SPRR3, COL5A2, RACGAP1, TIE1, PRELP, MARCO, MSR1, EML1, FAM184A, RBMS2, GATA6, DOCK9, ABCA13, MYZAP, ADIRF, VIPR1, CDH3, TRHDE, FOSB, SH3BGRL2, ZIC2, NTS, CAMK2N1, PPP2R2C, CSRNP1, ZBBX, PCDH7, CD93, GPNMB, AHCYL2, HMGB3, FOXM1, GKN2, IGSF10, AIM2, AFAP1L1, CYP3A5, SESTD1, SELENOP, IGF2BP3, CHRDL1, ALKAL2, CST6, ADGRB3, CLU, COXFA4L3, CDCA3, KRT16, AHNAK2, CXCL2, ESPL1, SCARA5, BUB1, SLC12A8, HOPX, ABCC5, ENPP4, CCDC50, ARHGAP29, VEPH1, WIF1, RBP4, PCDH9, UACA, FCRL5, TMEM158, MMRN2, FOXE1, ARTN, TMEM47, NDNF, ACVRL1, ACOXL, RAI2, SLC34A2, STYK1, SCEL, SACK1D, HHIP, RNF125, KIF15, TMEM40, ACADL, PBK, CDH5, C2CD4A, KRT19, GPM6A, BEND7, NPR1, SELENBP1, ACACB, HMGA1, IGSF11, ADGRF5, PTPRZ1, GRK5, NEGR1, CXCL13, PODXL, AGER, ARHGAP6, RPP40, ARHGEF26, EGLN3, CLDN11, NHSL2, GGH, PITX1, IGSF9, MFAP4, MAGEA1, KLF2, ECRG4, SERPINB4, CDC20, DLK2, SPRR1B, PRTG, NCAPG, CTAG2, SMAD6, GABRB2, VAPA, ERG, CDT1, SCGB3A2, PNMA2, NCAPH, CCBE1, TCEAL2, CEL, CST1, SIX1, COL4A6, HBB, KRT23, ERO1A, FOXA2, PPP1R9A, PERP, ZNF677, SLC4A4, PAICS, ADAM23, OLFML1, GRHL1, FAXDC2, PGR, FIBIN, CCNE2, NEDD4L, EIF4EBP1, KANK3, CAB39L, DLGAP5, SHANK3, HOXD10, DTL, IL33, RAD51AP1, WDR72, CENPI, PTPN21, DSG2, TMEM163, GCLC, ACSS3, LAMA1, DYNLRB2, TRIP13, KIF11, CYP2B6, PLAC9, FAP, SFTPB, ARHGAP44, UCHL1, FCER1A, CAT, FABP4, NR3C1, CCN5, TROAP, BCL11A, SLC16A5, LRRN4, KIF2C, FHL5, NME5, SFTPD, MTFR2, ATP11B, SELENOI, GINS2, PI3, MYRF, PITX2, RSRC1, CDK1, HSPA4L, RNASEH2A, CAVIN2, NCKAP5, PEBP4, VSNL1, RRAD, MAP7D2, FMO1, SLC1A1, ITGB4, SGPP2, CCL23, PDE1C, TRIM59, BPIFB1, DISP1, PLCB4, CA4, AKR1B10, SEMA3E, CAV1, STXBP6, SLC6A4, CALCRL, RRM2, NDC80, IL1R2, PDZD2, OGN, MASP1, GPA33, SEMA4B, NRGN, CHAC2, HMGA2, CLIC5, SPRR2B, GRAMD2A, SACK1C, SCAI, DNASE1L3, TGFBR2, TSPAN12, TWIST1, FBXO32, SLIT3, CLDN10, TGFB2, RNF182, GJB6, ABCA12, SACK1F, GPX2, PTTG1, HLA-DRB4, PSPH, TBX2, NAPSA, TTC28, SYNE1, ANGPT1, PRAME, PGM5, POSTN, DST, HSD17B6, COL10A1, KRT14, ZNF750, IL20RB, AFF3, LRRC36, CSTA, SLC26A9, PIK3C2A, TMEM178A, GJB3, FAT2, NR4A2, PNISR, PTPRB, ZMAT1, C16orf89, FAR2, GDA, CPB2, CENPE, LRCH2, FBLN5, SNTN, S100A10, SCGB3A1, GREM1, FGFBP1, ALDH3B2, MMP28, SGCG, CD300LG, SPMIP6, APOBEC3B, KLHDC7B, SOX17, LYVE1, LMOD1, SLC6A14, ALDH3B1, SUSD4, SEMA3G, CXCL14, RPL39L, MAD2L1, THBS2, IQGAP3, FCN3, ANGPTL1, LRP2, GALNT14, TRIM29, S100A9, FOXD1, ATAD2, SPRR1A, SLC22A3, COL13A1, RASAL2, LIMCH1, REV3L, CHI3L2, ASF1B, HILPDA, B3GNT7, ESYT3, CKAP2L, NECTIN1, ROBO2, CA3, MMP11, CGN, P3H4, MAOB, CYBRD1, HOOK1, CEMIP, STARD9, HOXD11, FOLR1, SHROOM4, CNR1, ITGA8, TFAP2A, ID4, FBP1, MELK, PDK4, CCN4, AOC3, GGTLC1, CPM, ITGA9, CLIC3, ATP11A, CERS3, FAM81B, MND1, CX3CR1, TK1, SCGB1A1
Column: peerj-08-9086-s004.xls-GSE33532-Gene_symbol

Genes (162): CENPF, RBMS3, CCNA2, AURKA, C16orf89, DLGAP5, IGF2BP3, KIF4A, SLC16A1, MCM2, CIMIP1, KIF15, CHEK1, HJURP, ABCA8, RAD51, CXCL13, CDCA5, PKP1, IGSF10, FMO2, GREM1, TRIP13, CDKN3, KRT16, BMAL2, TMEM100, CCNB2, SCN7A, SPRR3, ZBTB16, DEPDC1, NCAPG, SSTR1, HMMR, GINS2, WDR72, SCARA5, COCH, FSCN1, PTHLH, FHL1, WIF1, MKI67, CENPN, S100A7, NUF2, TOP2A, JAM2, CPED1, DNALI1, ABCC5, MMP1, FMO5, CDC6, BUB1, ZWINT, ATP1A2, COL10A1, GDF10, FXYD1, ADAMDEC1, SPRR1B, RNASE4, CCN5, ADH1B, SCGB1A1, SCGB3A1, CENPU, GJB6, ARHGAP6, POLQ, AURKB, NR3C2, SLC7A11, LRRC15, NOSTRIN, KIF20A, C1QTNF7, SNTN, FANCI, TK1, SORBS1, CDKN2A, FAXDC2, ITGA8, ANOS1, LIMCH1, CTHRC1, DTL, CYP4B1, CDO1, MELTF, CDCA2, MELK, UCHL1, CDK1, ECRG4, ANLN, CHRDL1, KIF23, FOLR1, APOBEC3B, S100A2, GPM6A, BIRC5, MAD2L1, PRC1, PGM5, TPX2, AKR1B10, CCNE2, ADAMTSL3, ADAM23, SPC25, KIF2C, FOXA2, CEP55, MMP9, GINS1, ITIH5, LY6K, OGN, MFAP4, CDCA7, SPRR1A, RAD51AP1, PBK, CENPE, CDCA3, LMO3, ADAM12, WFDC1, CDT1, KNL1, TMPRSS11E, FOXM1, CCBE1, NDC80, KIF14, ERO1A, LYPD3, NEK2, PIGR, TTK, ASPM, GTSE1, TYMS, DSG3, PRDM16, KIF11, KIF18B, AGR3, MCM10, KRT6B, ULBP2, ABI3BP, DSC3, COL11A1, ATAD2, MMP11, LIFR
Column: peerj-08-9086-s005.xlsx-P_0_05-id

Paper: PMC7210810
